Paper: PMC3992139
Source: Rummagene, which extracts columns of genes from supplementary tables. Genes are given as human symbols even where the study used another organism, and not in the table's order.

Column: 1471-230X-14-67.nxml--Relative_expression_of_circadian_clock_gene
Caption: status of the patients was followed up for 5 years after surgery. Among the **2**  Cox proportional hazard regression model analysis for survival days and circadian clock gene expression in the 29 gastric cancer patientsPER1PER2PER3CRY1CRY2CKIϵCLOCKBMAL1
Genes (7): BMAL1 CLOCK CRY1 CRY2 PER1 PER2 PER3
